Paper: PMC13316920
Gene lists read by software from the paper's tables and supplementary files (Rummagene). Names were converted to human gene symbols, whatever the organism studied; row order is not kept.

Column: 43046_2021_77_MOESM1_ESM.xlsx-Supp_Data_1-Unnamed_1
Genes (247): LMNB2, CDCA7, CENPU, LMNB1, PKMYT1, NEK2, CRABP1, CXCL10, UBE2S, PLAUR, UBE2C, ECT2, S100P, PBK, KIFC1, TACC3, FEN1, ZWINT, BUB1B, GPSM2, H4C8, TUBA1C, NUF2, OASL, SAPCD2, LSR, RACGAP1, GGH, SMC4, H2AC18, TMEM158, QPCT, CDKN3, TAP1, SACK1D, GTSE1, CHEK1, CDCA8, RFC4, IFI6, JPT1, ANLN, MKI67, COL9A3, H2AC25, CXCL11, CTSV, CALHM6, SLAMF8, CCDC167, INAVA, HAPLN3, CXCL9, TMSB15B, ASF1B, RECQL4, LRRC15, MMP11, PTTG1, CDK1, COL10A1, CCNB1, GINS4, CDCA5, PCLAF, HMGB3, APOBEC3B, PRAME, MCM4, CLEC7A, EN1, LIMD2, CALML5, BGN, TRIP13, TROAP, RAD51AP1, CHI3L2, FANCI, KIF2C, ISG15, ANP32E, SLC6A9, GJB2, E2F1, PPP1R14C, NCAPH, CDC45, ARHGAP11A, HOMER3, SERPINE2, TMEM132A, S100A9, KRT16, CKS2, HMGA1, PAFAH1B3, MEX3A, CTXN1, EXO1, H2AX, CEP55, NDC80, FANCA, CENPW, BIRC5, ADAM8, CDCA3, KIF4A, CCNE1, PLK1, KRT81, RAD54L, DBNDD1, FOXM1, PRC1, CAPS, UBE2T, BUB1, FAM111B, KPNA2, CENPA, KRT6B, MYBL2, SLC7A5, PYCR1, RMI2, ATAD2, SLC39A4, GINS2, PSPH, CDKN2A, EZH2, CDCA2, ORC6, PAQR4, LAMP3, RPL39L, UBD, TUBB3, IL32, PPP1R14B, UHRF1, IDO1, C5orf46, HMMR, DDX39A, SBK1, PSAT1, NICOL1, COMP, CTHRC1, GAL, CDC6, TLCD1, LAD1, SECTM1, CENPO, PACC1, CDC20, SQLE, SPC25, MMP1, NFE2L3, RASD2, RDH10, PITX1, NCAPG, CCNB2, DSCC1, BOP1, SLC16A3, CDC25B, LYZ, MIF, LTB, MELK, S100A14, DONSON, CTPS1, KIF20A, CBX2, PSRC1, ECE2, CCNA2, UNC13D, LAGE3, AARD, CENPM, TYMP, GINS1, MND1, AURKA, KIF23, CT83, HJURP, COL11A1, KIF11, DTL, CHI3L1, UCHL1, TTK, CENPF, IGSF9, SLC2A1, RAD51, VGLL1, SDC1, POC1A, SLC52A2, MFAP2, RCC1, TK1, SPAG5, SPP1, PIMREG, CBS, RRM2, NUP210, H2BC12, MAD2L1, CHAF1B, DLGAP5, AURKB, STMN1, MCM2, TPX2, TOP2A, CENPL, IL4I1, RNASEH2A, PODXL2, CENPN, TCF19, KCNK5, PRR11, TMSB15A, SLC35F2, NUSAP1, FN1, ASPM, IQGAP3, EIF4EBP1, CDC7, ABRACL, CDT1, TYMS
